Paper: PMC10702830
Source: Rummagene, which extracts columns of genes from supplementary tables. Genes are given as human symbols even where the study used another organism, and not in the table's order.

Column: EMBR-24-e56327-s007.xlsx-Table_EV2-GENE
Caption: genes regulated in both CNOT1‐ or CNOT3‐depleted cells relative to control siRNA‐treated cells (Table **EV2**)  Table EV2  Click here for additional data file
Genes (31): ANXA1 B3GAT1 CCL7 COL15A1 CSF3 CXCL3 CXCL6 DOCK4 EHF GAA GAS1 GDF15 HMGA2 HMOX1 IL1B IL24 IL6 INHBE LRRC15 MYO5B NNMT PLAU PPIP5K1 PPP1R1A PRSS8 PTX3 SERPINB4 SHANK1 SLX1A SPARC TNFRSF11B

Column: EMBR-24-e56327-s008.xlsx-Table_EV1-Gene
Caption: were not represented within the lists of genes that contributed to these pathways (Table **EV1**)  Table EV1  Click here for additional data file
Genes (30): ANXA1 ARF1 CCL2 CCL7 CDKN1A CNN2 CSF2 CSF3 CXCL1 CXCL2 CXCL3 FSCN1 HIF1A HMOX1 HNRNPA2B1 HNRNPF HSP90AA1 HSPA9 ICAM1 IL1B IL6 IL6R JAK1 MMP1 MSN PDCD4 RALA RAP1B SNRPA1 TNFRSF1B

Column: EMBR-24-e56327-s015.xlsx-CNOT1-CNOT3-overlap-n836-gene_name
Caption: changes among the intersecting gene set, R 2 = 0.847 (Pearson; Fig 5B, Dataset **EV1**)  Dataset EV1  Click here for additional data file
Genes (809): AAMP AARSD1 ABCA3 ABCF1 ABI2 ABLIM3 ACACA ACACB ACO2 ACSL4 ACTG1 ACTN1 ACVR1 ADAM12 ADAM15 ADAMTS12 ADCY3 ADD2 ADGRE5 AGPAT1 AGRN AHCTF1 AHNAK2 AHSA1 AKAP13 ALDH4A1 ALPK2 AMD1 AMPD3 ANGPTL2 ANGPTL4 ANK1 ANO2 ANP32B ANXA1 AP1B1 APCDD1 APEX1 APP ARF1 ARFGAP3 ARHGAP10 ARHGAP24 ARHGAP29 ARHGAP31 ARHGEF1 ARHGEF2 ARL5B ARL6IP4 ARMC9 ARRB1 ARRDC3 ARSB ASIC1 ATG101 ATG3 ATP1A2 ATP6V1B2 ATP6V1H B2M B3GAT1 BAG2 BAG3 BAZ1A BCAM BCAR3 BCL7C BDKRB2 BEND7 BGN BICC1 BLTP3A BMP2K BRI3BP BRIX1 BRSK1 BTBD9 BTF3 BTG1 BYSL C1orf116 C5 C5orf22 C6orf136 CACYBP CADM4 CAMTA1 CARS1 CCDC71L CCL2 CCL7 CCL8 CCN1 CCN3 CCNA1 CCNA2 CCNE1 CCT4 CCT5 CD14 CD248 CD44 CD47 CD55 CDC42EP1 CDCP1 CDK17 CDK5RAP3 CDKN1A CDT1 CDV3 CEBPB CEP170 CERCAM CHAC1 CHCHD7 CHD1 CHI3L1 CHML CHRD CHST2 CHST5 CITED2 CKS2 CLCN6 CLEC2B CLSTN3 CMTM4 CNIH3 CNN2 COBL COL15A1 COL18A1 COL1A1 COL1A2 CORO1C COX6A1 COXFA4 COXFA4L3 CPQ CREB3L1 CRELD1 CRLF1 CRTAC1 CSF2 CSF3 CSGALNACT2 CST3 CTHRC1 CTSC CTSL CTSZ CUL9 CXCL1 CXCL2 CXCL3 CXCL5 CXCL6 CYFIP2 CYP24A1 CYRIA DAB2 DAPK3 DBF4 DCLRE1A DDB2 DDIT4 DDR2 DDX23 DENND2B DHCR7 DHX9 DISP2 DLC1 DLL4 DMTN DNAJA1 DNAJB9 DNAJC2 DNM2 DOCK10 DOCK11 DOCK4 DPP4 DPYSL2 DRAM1 DSE DUSP14 DUSP6 DYNLL1 DYSF E2F1 E2F7 EBF4 EEF1E1 EFNB2 EGFR EHD3 EHF EIF2AK2 EIF2S2 EIF3A EIF3E EIF3J EIF4A2 EIF4E3 EIF4EBP1 EIF4EBP2 EIF4G1 EIF4H EMC10 EMILIN1 EMILIN2 EML1 EMP1 ENTPD2 EPS8 ERCC5 ERGIC3 ETF1 ETNK2 ETS1 EVC EXT1 FAM120AOS FAM149B1 FAM168A FAM20B FAM20C FAM219B FARP1 FAS FBN1 FBXO32 FEM1A FERMT2 FGFRL1 FHOD1 FKBP8 FLG FLT1 FNDC3B FRMD4A FRMD6 FSCN1 FSTL1 FXR1 FZD2 G0S2 GAA GABBR1 GABRQ GALNS GAN GANAB GARS1 GAS1 GAS2L3 GBA1 GBA2 GDF15 GDPGP1 GEMIN4 GGA1 GGCX GGH GJA1 GK GNAS GNL3 GNPDA1 GOLGA6L2 GPATCH2L GPR82 GPX3 GPX8 GRIA1 GRIN2B GRSF1 GUSB H1-4 H2AZ1 HAUS5 HDAC6 HDGF HECW1 HERPUD1 HIC1 HIF1A HIGD1A HIVEP2 HK1 HK2 HLA-A HLA-B HLA-C HMGA2 HMGB2 HMOX1 HNRNPA2B1 HNRNPAB HNRNPF HOXA11 HS6ST1 HSD17B14 HSP90AA1 HSP90AB1 HSPA1A HSPA5 HSPA6 HSPA9 HSPB8 HSPD1 HSPG2 HSPH1 HYAL2 ICAM1 IER3 IER5 IFI16 IFNGR1 IGDCC4 IGFBP4 IGLON5 IGSF1 IL1B IL24 IL27RA IL6 IL6R IMMT INHBA INHBE INPP4B IRAK1 IRF2BP2 ISLR ISLR2 ITGA5 ITM2C ITPRIP JADE2 JAK1 KCNC3 KCNN4 KCNQ3 KDM1A KIAA1191 KIAA1217 KIAA1549L KIFC2 KLC4 KLHL21 KNTC1 KPNA2 KRT18 LAMA1 LAMB2 LDB2 LEO1 LITAF LMNA LPAR1 LPP LPXN LRFN1 LRIG3 LRPPRC LRRC15 LRRC32 LRRC37A2 LRRC4B LRRFIP1 LRRFIP2 LTBP3 LTBR LYNX1 LZTS2 M6PR MALSU1 MAML3 MAN2A2 MAN2B1 MAN2B2 MAP1A MAP1B MAP3K21 MAP4 MAP4K3 MAP7D1 MAPK11 MARCKS MAVS MAZ MBD3 MBTPS1 MCM5 MEDAG MEGF8 MFGE8 MFSD6 MIB2 MKX MLEC MLLT6 MME MMP1 MMP10 MMP14 MORF4L2 MPHOSPH10 MPHOSPH6 MPZL1 MRGPRF MRPS35 MSN MT1E MTSS2 MTURN MXRA7 MXRA8 MYH14 MYO10 MYO1B MYO1E MYO5B MYSM1 NAA50 NAGA NAMPT NAV1 NAV3 NBEAL2 NBPF1 NBPF15 NBPF26 NDRG1 NDUFA2 NEDD4L NENF NET1 NFE2L2 NHLRC2 NIBAN2 NIPBL NISCH NKIRAS1 NME4 NME6 NNMT NOMO1 NOMO3 NOP16 NOSIP NPC1 NPC2 NPM1 NRBP1 NRBP2 NRG1 NRP1 NRP2 NRROS NSD2 NT5C3B NUCLEOLIN NUMA1 NUP98 NUPR1 OAF OARD1 ORMDL2 OS9 P4HA2 PABPC1 PACS2 PAICS PALM2AKAP2 PAMR1 PAPPA PATL1 PAX6 PBXIP1 PCDH18 PCNA PCNX3 PDCD4 PDGFA PDGFRA PDGFRB PDZRN3 PELO PFKFB3 PGAP4 PHC1 PHC2 PHF21B PHF3 PHLDA1 PIAS3 PID1 PIEZO1 PIEZO2 PIGT PLAT PLAU PLBD2 PLCG2 PLD3 PLEKHA6 PLEKHO2 PLIN2 PLIN3 PLS3 PLXDC2 PLXNA3 PMP22 PNP PNRC1 POGLUT2 POGLUT3 POU2F1 POU2F2 PPA2 PPDPF PPIP5K1 PPM1N PPP1R1A PPP1R3C PPP3CB PRNP PRPF38A PRR14 PRRX1 PRSS8 PSAT1 PSMA6 PSMC2 PSMD11 PSMD14 PSTPIP2 PTGES PTK7 PTPN12 PTPN13 PTPRF PTPRS PTX3 PUF60 PXDN PYGL QSER1 RAB15 RAB2B RAB33A RAB33B RAB7A RAD51D RAI14 RALA RALGAPA2 RAMAC RANGAP1 RAP1B RASA3 RASD1 RECK RECQL RGL1 RGP1 RHOA RIN3 RIPK2 RNASEK RND2 RND3 RNF114 RNF150 RNF24 RPN2 RPS6KB2 RRP9 RTN4 RTN4RL2 RUSF1 RYR1 SASH1 SBF1 SCN3B SCUBE1 SCYL1 SDC1 SELENON SEMA4D SEMA5A SEMA7A SENP2 SENP3 SEPTIN11 SEPTIN9 SERPINB4 SERPINB7 SERPING1 SERPINH1 SETD2 SF3B2 SFRP1 SFT2D2 SH2B3 SH3GL1 SH3GLB1 SH3PXD2B SHANK1 SHANK3 SHE SHKBP1 SIRAL2 SLC16A7 SLC1A5 SLC25A23 SLC29A4 SLC30A4 SLC39A14 SLC3A2 SLC43A2 SLC66A1 SLC75A1 SLC7A1 SLC7A7 SLC9A6 SLX1A SLX1B SMARCA2 SMARCC2 SMC3 SMG1 SMTN SMURF1 SNAPC1 SNAPC2 SNRPA1 SNU13 SNX2 SNX3 SNX9 SPARC SPATS2L SPECC1 SPEN SPHK1 SPINT1 SPMIP4 SPON2 SPRING1 SPTB SPTBN1 SQSTM1 SREBF2 SRP54 SRPRB SRPX SRSF4 STARD4 STAT2 STC1 STC2 STEAP2 STK10 STX2 STXBP1 SUPT6H SVIL SYK SYNCRIP TACC2 TANC1 TBC1D20 TBC1D5 TBX3 TCEAL3 TCTA TEX10 TEX101 TEX261 TGIF1 TGM2 THBD THBS1 THBS2 THY1 THYN1 TIAL1 TIMP3 TJP2 TK2 TLE5 TM4SF1 TMA7 TMCC2 TMEM214 TMEM54 TMEM59 TMEM8B TNFAIP6 TNFRSF10C TNFRSF11B TNFRSF1B TNKS TNS3 TPBG TPGS2 TPM4 TPP1 TRAF3IP2 TRAK2 TREX1 TRIB3 TRIM16 TRIM2 TRIM28 TRIM32 TRIM56 TRIM63 TRIM72 TRIM8 TRMT10B TSC2 TSN TSPAN17 TTC7B TTL TTLL7 TUB TUBA1A TUBA1C TUBA4A TUBB TUBB4B TUBG1 TXNL1 TYRO3 UACA UBA1 UBA52 UCK2 UGGT1 UHMK1 UNC13B UPF1 USP32 USP53 UTP18 VASN VCL VDR VEGFC VGLL4 VLDLR VPS8 WARS1 WDR45 WIPF3 WIZ WNK4 WNT2 WNT5A XPC XPO7 XPOT ZBTB37 ZC3H12A ZC3HAV1 ZDHHC23 ZDHHC3 ZFHX3 ZFP3 ZFP82 ZKSCAN1 ZKSCAN8 ZMIZ2 ZNF106 ZNF121 ZNF17 ZNF195 ZNF264 ZNF316 ZNF347 ZNF358 ZNF37A ZNF441 ZNF460 ZNF469 ZNF484 ZNF514 ZNF527 ZNF561 ZNF587 ZNF609 ZNF621 ZNF629 ZNF664 ZNF70 ZNF772 ZNF778 ZNF805 ZNF844 ZNF879 ZSWIM1 ZZEF1

Column: EMBR-24-e56327-s015.xlsx-CNOT1-CNOT3-overlap-n836-symbol
Caption: changes among the intersecting gene set, R 2 = 0.847 (Pearson; Fig 5B, Dataset **EV1**)  Dataset EV1  Click here for additional data file
Genes (807): AAMP AARSD1 ABCA3 ABCF1 ABI2 ABLIM3 ACACA ACACB ACO2 ACSL4 ACTG1 ACTN1 ACVR1 ADAM12 ADAM15 ADAMTS12 ADCY3 ADD2 ADGRE5 AGPAT1 AGRN AHCTF1 AHNAK2 AHSA1 AKAP13 ALDH4A1 ALPK2 AMD1 AMPD3 ANGPTL2 ANGPTL4 ANK1 ANO2 ANP32B ANXA1 AP1B1 APCDD1 APEX1 APP ARF1 ARFGAP3 ARHGAP10 ARHGAP24 ARHGAP29 ARHGAP31 ARHGEF1 ARHGEF2 ARL5B ARL6IP4 ARMC9 ARRB1 ARRDC3 ARSB ASIC1 ATG101 ATG3 ATP1A2 ATP6V1B2 ATP6V1H B2M B3GAT1 BAG2 BAG3 BAZ1A BCAM BCAR3 BCL7C BDKRB2 BEND7 BGN BICC1 BLTP3A BMP2K BRI3BP BRIX1 BRSK1 BTBD9 BTF3 BTG1 BYSL C1orf116 C5 C5orf22 C6orf136 CACYBP CADM4 CAMTA1 CARS1 CCDC71L CCL2 CCL7 CCL8 CCN1 CCNA1 CCNA2 CCNE1 CCT4 CCT5 CD14 CD248 CD44 CD47 CD55 CDC42EP1 CDCP1 CDK17 CDK5RAP3 CDKN1A CDT1 CDV3 CEBPB CEP170 CERCAM CHAC1 CHCHD7 CHD1 CHI3L1 CHML CHRD CHST2 CHST5 CITED2 CKS2 CLCN6 CLEC2B CLSTN3 CMTM4 CNIH3 CNN2 COBL COL15A1 COL18A1 COL1A1 COL1A2 CORO1C COX6A1 COXFA4 COXFA4L3 CPQ CREB3L1 CRELD1 CRLF1 CRTAC1 CSF2 CSF3 CSGALNACT2 CST3 CTHRC1 CTSC CTSL CTSZ CUL9 CXCL1 CXCL2 CXCL3 CXCL5 CXCL6 CYFIP2 CYP24A1 CYRIA DAB2 DAPK3 DBF4 DCLRE1A DDB2 DDIT4 DDR2 DDX23 DENND2B DHCR7 DHX9 DISP2 DLC1 DLL4 DMTN DNAJA1 DNAJB9 DNAJC2 DNM2 DOCK10 DOCK11 DOCK4 DPP4 DPYSL2 DRAM1 DSE DUSP14 DUSP6 DYNLL1 DYSF E2F1 E2F7 EBF4 EEF1E1 EFNB2 EGFR EHD3 EHF EIF2AK2 EIF2S2 EIF3A EIF3E EIF3J EIF4A2 EIF4E3 EIF4EBP1 EIF4EBP2 EIF4G1 EIF4H EMC10 EMILIN1 EMILIN2 EML1 EMP1 ENTPD2 EPS8 ERCC5 ERGIC3 ETF1 ETNK2 ETS1 EVC EXT1 FAM120AOS FAM149B1 FAM168A FAM20B FAM20C FAM219B FARP1 FAS FBN1 FBXO32 FEM1A FERMT2 FGFRL1 FHOD1 FKBP8 FLG FLT1 FNDC3B FRMD4A FRMD6 FSCN1 FSTL1 FXR1 FZD2 G0S2 GAA GABBR1 GABRQ GALNS GAN GANAB GAS1 GAS2L3 GBA1 GBA2 GDF15 GDPGP1 GEMIN4 GGA1 GGCX GGH GJA1 GK GNAS GNL3 GNPDA1 GOLGA6L2 GPATCH2L GPR82 GPX3 GPX8 GRIA1 GRIN2B GRSF1 GUSB H1-4 H2AZ1 HAUS5 HDAC6 HDGF HECW1 HERPUD1 HIC1 HIF1A HIGD1A HIVEP2 HK1 HK2 HLA-A HLA-B HLA-C HMGA2 HMGB2 HMOX1 HNRNPA2B1 HNRNPAB HNRNPF HOXA11 HS6ST1 HSD17B14 HSP90AA1 HSP90AB1 HSPA1A HSPA5 HSPA6 HSPA9 HSPB8 HSPD1 HSPG2 HSPH1 HYAL2 ICAM1 IER3 IER5 IFI16 IFNGR1 IGDCC4 IGFBP4 IGLON5 IGSF1 IL1B IL24 IL27RA IL6 IL6R IMMT INHBA INHBE INPP4B IRAK1 IRF2BP2 ISLR ISLR2 ITGA5 ITM2C ITPRIP JADE2 JAK1 KCNC3 KCNN4 KCNQ3 KDM1A KIAA1191 KIAA1217 KIAA1549L KIFC2 KLC4 KLHL21 KNTC1 KPNA2 KRT18 LAMA1 LAMB2 LDB2 LEO1 LITAF LMNA LPAR1 LPP LPXN LRFN1 LRIG3 LRPPRC LRRC15 LRRC32 LRRC37A2 LRRC4B LRRFIP1 LRRFIP2 LTBP3 LTBR LYNX1 LZTS2 M6PR MALSU1 MAML3 MAN2A2 MAN2B1 MAN2B2 MAP1A MAP1B MAP3K21 MAP4 MAP4K3 MAP7D1 MAPK11 MARCKS MAVS MAZ MBD3 MBTPS1 MCM5 MEDAG MEGF8 MFGE8 MFSD6 MIB2 MKX MLEC MLLT6 MME MMP1 MMP10 MMP14 MORF4L2 MPHOSPH10 MPHOSPH6 MPZL1 MRGPRF MRPS35 MSN MT1E MTSS2 MTURN MXRA7 MXRA8 MYH14 MYO10 MYO1B MYO1E MYO5B MYSM1 NAA50 NAGA NAMPT NAV1 NAV3 NBEAL2 NBPF1 NBPF15 NBPF26 NDRG1 NDST2 NDUFA2 NEDD4L NENF NET1 NFE2L2 NHLRC2 NIBAN2 NIPBL NISCH NKIRAS1 NME4 NME6 NNMT NOMO1 NOMO3 NOP16 NOSIP NPC1 NPC2 NPM1 NRBP1 NRBP2 NRG1 NRP1 NRP2 NRROS NSD2 NT5C3B NUCLEOLIN NUMA1 NUP98 NUPR1 OAF OARD1 ORMDL2 OS9 P4HA2 PABPC1 PACS2 PAICS PALM2AKAP2 PAMR1 PAPPA PATL1 PAX6 PBXIP1 PCDH18 PCNA PCNX3 PDCD4 PDGFA PDGFRA PDGFRB PDZRN3 PELO PFKFB3 PGAP4 PHC1 PHC2 PHF21B PHF3 PHLDA1 PIAS3 PID1 PIEZO1 PIEZO2 PIGT PLAT PLAU PLBD2 PLCG2 PLD3 PLEKHA6 PLEKHO2 PLIN2 PLIN3 PLS3 PLXDC2 PLXNA3 PMP22 PNP PNRC1 POGLUT2 POGLUT3 POLA2 POU2F1 POU2F2 PPA2 PPDPF PPIP5K1 PPM1N PPP1R1A PPP1R3C PPP3CB PRNP PRPF38A PRR14 PRRX1 PRSS8 PSAT1 PSMA6 PSMC2 PSMD11 PSMD14 PSTPIP2 PTGES PTK7 PTPN12 PTPN13 PTPRF PTPRS PTX3 PUF60 PXDN PYGL QSER1 RAB15 RAB2B RAB33A RAB33B RAB7A RAD51D RAI14 RALA RALGAPA2 RAMAC RANGAP1 RAP1B RASA3 RASD1 RECK RECQL RGL1 RGP1 RHOA RIN3 RIPK2 RNASEK RND2 RND3 RNF114 RNF150 RNF24 RPN2 RPS6KB2 RRP9 RTN4 RTN4RL2 RUSF1 RYR1 SASH1 SBF1 SCN3B SCUBE1 SCYL1 SDC1 SELENON SEMA4D SEMA5A SEMA7A SENP2 SENP3 SERPINB4 SERPINB7 SERPING1 SERPINH1 SETD2 SF3B2 SFRP1 SFT2D2 SH2B3 SH3GL1 SH3GLB1 SH3PXD2B SHANK1 SHANK3 SHE SHKBP1 SIRAL2 SLC16A7 SLC1A5 SLC25A23 SLC29A4 SLC30A4 SLC39A14 SLC3A2 SLC43A2 SLC66A1 SLC75A1 SLC7A1 SLC7A7 SLC9A6 SLX1A SLX1B SMARCA2 SMARCC2 SMC3 SMG1 SMTN SMURF1 SNAPC1 SNAPC2 SNRPA1 SNU13 SNX2 SNX3 SNX9 SPARC SPATS2L SPECC1 SPEN SPHK1 SPINT1 SPMIP4 SPON2 SPRING1 SPTB SPTBN1 SQSTM1 SREBF2 SRP54 SRPRB SRPX SRSF4 STARD4 STAT2 STC1 STC2 STEAP2 STK10 STX2 STXBP1 SUPT6H SVIL SYK SYNCRIP TACC2 TANC1 TBC1D20 TBC1D5 TBX3 TCEAL3 TCTA TEX10 TEX101 TEX261 TGIF1 TGM2 THBD THBS1 THBS2 THY1 THYN1 TIAL1 TIMP3 TJP2 TK2 TLE5 TM4SF1 TMA7 TMCC2 TMEM214 TMEM54 TMEM59 TMEM8B TNFAIP6 TNFRSF10C TNFRSF11B TNFRSF1B TNKS TNS3 TPBG TPGS2 TPM4 TPP1 TRAF3IP2 TRAK2 TREX1 TRIB3 TRIM16 TRIM2 TRIM28 TRIM32 TRIM56 TRIM63 TRIM72 TRIM8 TRMT10B TSC2 TSN TSPAN17 TTC7B TTL TTLL7 TUB TUBA1A TUBA1C TUBA4A TUBB TUBB4B TUBG1 TXNL1 TYRO3 UACA UBA1 UBA52 UCK2 UGGT1 UHMK1 UNC13B UPF1 USP32 USP53 UTP18 VASN VCL VDR VEGFC VGLL4 VLDLR VPS8 WARS1 WDR45 WIPF3 WIZ WNK4 WNT2 WNT5A XPC XPO7 XPOT ZBTB37 ZC3H12A ZC3HAV1 ZDHHC23 ZDHHC3 ZFHX3 ZFP3 ZFP82 ZKSCAN1 ZKSCAN8 ZMIZ2 ZNF106 ZNF121 ZNF17 ZNF195 ZNF264 ZNF316 ZNF347 ZNF358 ZNF37A ZNF441 ZNF460 ZNF469 ZNF484 ZNF514 ZNF527 ZNF561 ZNF587 ZNF609 ZNF621 ZNF629 ZNF664 ZNF70 ZNF772 ZNF778 ZNF805 ZNF844 ZNF879 ZSWIM1 ZZEF1
